Gene lists read by software from the paper's tables and supplementary files (Rummagene). Names were converted to human gene symbols, whatever the organism studied; row order is not kept.

Genes (214): HLA-E, CTNNAL1, RBM3, RPL38, APOD, TMPRSS5, SELENOM, LY6E, PMP22, RPL18A, TUBA1A, HLA-A, CSTA, SH3BGRL3, MAL, GJC3, PMP2, HLA-B, MORF4L1, IFI6, PLAAT4, TNFAIP6, TBCB, DUSP1, CD44, KIF19, EGR2, HLA-C, EIF5A, FILIP1, EIF3K, KRT6A, S100A11, CUEDC2, GBP1, CLIC1, MME, CXCL14, HSPA2, STAT1, RPL10A, KRT5, CEBPB, PLLP, IGFBP7, AKR1B1, UBC, RPS19, CADM3, SLC25A25, MLIP, FIS1, APOE, CRYAB, S100A9, CD9, RBP1, LHPP, HSPA1B, ADIRF, MYL9, STMN1, S100A16, S100B, CARS1, LGALS3, SPARC, IP6K2, KRT17, MBP, PLAAT3, ART3, H3-3B, ENSA, ITM2C, TOB1, S100A7, H3-3A, TUBA4A, ATP5MC3, HSPB1, SPINT2, EIF1, NUPR1, HLA-DRA, FTH1, DYNLL1, CAP1, IFI27, NFKBIA, FABP5, RPLP0, NAMPT, FOSB, ZFP36L1, RPS18, MAFF, PKP1, ALDH1A1, NOP53, RPS2, H2AJ, S100A8, AURKB, ROPN1, PRRG4, EGFL8, FXYD1, RPS10, PRKCA, TUBA1C, SBSN, CALM2, SECISBP2L, SRSF3, RPLP2, FGFBP2, CTSF, CNP, UBB, GPM6B, RPS5, SLC25A5, CCND1, RPS15A, MPZ, MT3, RHOBTB3, ATP5MF, TMSB4X, RPS20, TSC22D4, RPL27, FSCN1, PSMB9, SERPINB9, PARK7, S100A14, DEGS1, RPS27, CHEK2, DSP, TMEM45A, CD74, KRT16, PDLIM4, PSME1, FXYD6, FXYD3, PSME2, IL17B, TRIM29, PRX, TAX1BP3, SERPINB5, PLP1, RPS12, EEF2, MZT2B, MLF1, CUTA, RNF130, PLP2, HES1, HSPA1A, SGK1, FEZ2, TXNIP, LGALS3BP, TUBA1B, PYCARD, SELENOW, LGALS1, PITHD1, FTL, RNH1, UBA52, GLUL, IFITM3, PERP, HLA-F, B2M, KRTDAP, AZGP1, ISG15, VAMP8, RPL36, SVIP, DYNLRB1, TAPBP, RGCC, H4C3, ANXA1, KRT1, YBX1, RACK1, PSMB8, PTN, OST4, CNTF, PFN1, TMEM98, TMEM123, HLA-DRB1, RAB5IF, PSMF1, LGALS7, NME2, PIGP, PLEKHA4, SPTBN1, MT2A, MIA, CALML5
Column: 41467_2024_52946_MOESM10_ESM.xlsx-p64-markers-Supplementary_Data_7_Marker_genes_for_schwann_cell_subclusters

Genes (744): FRZB, CD151, AEBP1, LY6D, CAST, CLDN1, HMGCS1, HES1, AHNAK2, CRTAP, AP2M1, NFKBIA, TSC22D1, ARL4D, PTPRF, ZFP36L1, SS18L2, SOD3, DSC3, MAP3K20, CNN3, NECTIN1, LAD1, RERGL, DEFB1, CXCL14, TOMM7, EIF6, PLS3, HSPB8, HACD1, TACSTD2, TYMP, ACTB, VIM, ARF5, TMEM154, DSG1, DEGS1, TRIM29, COX7C, CIRBP, RASL12, MT1A, OSTF1, SELENOK, KCNK7, CRIP1, PSMB9, RPS17, FAM162A, VAMP8, CBR1, CRIM1, CSRNP1, SIVA1, RBP1, TCEAL9, TMEM123, FAU, ZBTB7A, ADAMTS1, RASL11A, RHOC, COX7A1, LGALS1, ATF3, SDC4, ANXA6, TPPP3, COL18A1, EFHD1, CSRP1, RAC1, GJA4, SERTAD1, VMP1, KRT10, GJA1, NDUFA3, YWHAZ, MYL9, CRISPLD2, SORBS2, KDM5B, PPP1CB, PPP1R14B, INTS6, AMD1, ARPC1B, MAF, RSU1, LAMP1, PPP1R12B, CLIC1, C12orf75, ANXA5, RAP2B, A2M, MZT2A, TINAGL1, ARHGAP29, SCEL, DNAJB1, KRT17, RPL28, ANXA11, UBB, LDHA, DMKN, CCNH, LGALS7B, GLTP, HLA-C, KLF4, PTK2, KRT1, EPHB6, NDUFB7, RACK1, GPNMB, ARPC5L, SDC1, IVNS1ABP, PYCARD, FLNA, HNRNPAB, DSG3, CDKN1A, DNAJB6, SNCG, RNF19A, ATP5PF, AK1, GEM, BCAM, COX5A, GAS6, SOX4, KLF5, P4HB, EIF4A1, SERPING1, PPA1, HES4, NDUFB10, PHLDB2, MT1M, PGF, LBH, SBSPON, EPAS1, OCIAD2, VAMP2, COX17, EGR2, PICALM, BCAP31, PDGFRB, TMEM38B, ABHD5, SERP1, NDEL1, PPP1R14A, TUBA4A, CTSD, COX6C, IER3, MAPRE2, SGCA, NRARP, GSN, PLEKHA1, KLK8, CYB5A, RAP1A, NDFIP1, MAP1B, DSC1, PRNP, LGI4, RNASEH2C, CFAP36, NUDT4, KLC3, IRF6, TGIF1, ARPC5, ENO1, APOE, FGFBP1, IER2, PALMD, SELENOM, PTRHD1, IGFBP5, UBA2, TNS1, MTHFD2, KRTDAP, RALBP1, SBDS, FABP5, ALDH3A2, MORF4L1, HLA-A, NRGN, IL6, ATP6V0B, PKIG, JUNB, SNRPN, MGLL, ACKR3, ATP1B2, PKP1, DUSP2, RPL36AL, NAP1L1, TMEM134, COL14A1, NR4A3, PLPP2, RPLP1, JPT1, RPS19, C19orf33, PCNP, COX20, TPM1, BTG2, THEM5, KANK2, LMNA, ITM2B, MAPK13, PPDPF, SLIT3, S100A14, CNN1, CCL2, ANXA2, LDHB, PCOLCE, JUP, EIF4A3, CSDE1, MFAP4, AREG, RPS6KB2, EEF1B2, HSPB6, PTMA, ZYX, TP63, LYPD3, FXYD3, FHL1, RAB18, PLIN3, TBCA, TPM3, EZR, ACTA2, ATP6V0C, ITGA7, CAPZA2, ELOVL5, ACTN1, MAP1LC3A, ZNF503, TMEM147, ZEB2, JUN, NDRG1, ITGA8, HNRNPA1, RPS25, JAG1, PKP3, UBL5, PDLIM5, CD9, C1orf54, DNAJB9, ARL2, PHGDH, RPSA, EGR3, EDNRA, GRN, ZFP36L2, GNG11, CDS2, NEXN, RPL21, TAGLN2, MAT2A, EEF1D, CAV1, TSTD1, ANKRD37, CAPG, LHFPL6, RPS12, POLR1D, LMOD1, S100A2, CD63, BAZ1A, HLA-E, HMGN2, AHNAK, OAZ2, RBPMS, PSME2, RAB10, TIMM8B, TINCR, PPP1R15A, PMAIP1, NBL1, IFITM3, EMP1, DSTN, RPL18A, ENSA, KLF2, SOX15, PERP, KTN1, GATA3, ERH, FXYD1, PDZK1IP1, GATM, BST2, AVPR1A, S100A11, GADD45B, CREM, NET1, CLEC2B, RPS2, RPS20, LAMP2, PSMB8, SERBP1, MAP7D3, BCAS2, SPARCL1, RHOV, NOTCH3, DBNDD2, KRT16, MEF2B, GIPC1, PLPP3, RGS2, CTNNBIP1, CSTB, DDAH2, PDLIM7, MRFAP1, LSM2, S100A7, PRRX1, B2M, HMGN1, COMT, MYL6, CALML3, GUCY1A1, SFN, MT-CO1, CYCS, CIB1, ITIH5, TBC1D1, SOD1, TFAP2A, HRH2, C6orf132, DSP, ALDH2, TIMP1, ENTPD3, FTL, STAP2, FBXL13, AVPI1, SEPHS2, RBPMS2, CLU, RHOA, ARL6IP4, IMPA2, RAB5IF, MAP3K7CL, SERPINB5, PHPT1, GNG12, KRT6A, ID1, IP6K2, CYB5R1, ZNF428, CRYAB, TUBB4B, S100A16, SBSN, RAB11A, MRPL55, KRT14, PDE5A, WFDC1, RPL38, CASP14, LITAF, RAB38, GLA, HEBP2, MT-CO2, RORA, LPP, LGALS7, TTLL7, BAIAP2, SGK1, HMGN3, RPL27A, BEX3, RPL23A, CALML5, MRPL14, PKM, NR4A2, SLC2A1, CA12, CYSTM1, CAPNS2, COX7A2, ITGB1, TMSB4X, TUBA1C, POLR1H, EIF5A, SLC25A5, HSPD1, CD55, TGFB1I1, FILIP1, RND3, HSPA5, C1QTNF1, TLN1, WTIP, GPRC5C, RHOB, DAAM1, CRIP2, CD44, TSPO, MCAM, HCFC1R1, IRAG1, S100A8, PARK7, CAVIN1, GSTA4, NTRK2, PLEKHO1, NPY1R, ARID5A, CHURC1, HEY2, CLMN, CLDN4, HSPB2, SDR16C5, RAB25, C12orf57, RRAD, SERPINF1, DAPL1, CD47, CAP2, RTN4, CCDC3, LY6E, TECR, DUSP1, TIMP3, ANAPC16, RPL14, SPINT2, GAPDH, ACTG1, ARPC1A, TPM4, RPS18, MT1E, RPLP0, SH3BGRL3, TFAP2C, KLK11, DYNLRB1, MIB2, RPL13, MAFF, NFE2L2, LDLR, RTL8C, SRSF2, MT1X, CCDC107, ARL5A, TUBB2A, CHCHD10, CTNND1, EFNA1, TMSB10, SMIM10, IRX3, SPINK5, PDCD4, CFL2, SDCBP, BLOC1S2, C11orf96, COX14, ZNF706, CDH6, TAGLN, CSTA, MYH11, GTF2I, ZFHX3, ESD, VAMP5, S100A4, RAN, CCNI, DMPK, WNK1, RAB14, RPS27L, SPARC, TMEM54, KPNA2, CLTB, YBX1, APOLD1, FTH1, CAMLG, PTMS, ADRA2A, RERG, CALD1, BANF1, FILIP1L, ATP1A1, S100A9, TBX2, ESAM, PGAM2, TBCB, KCTD1, ZC3H12A, PRMT9, RNH1, IFI27L2, CSNK1A1, SEPTIN4, KLHL23, GNG10, MGST3, AQP3, MARCKS, ACTN4, GJB3, CALM2, GPX3, RASGRP2, ISG15, CAV2, GGCT, MAL2, RPL9, TPI1, MOB2, EMP2, BTG3, UQCR11, CDK2AP2, LAMTOR4, HMGA1, EGR1, NDFIP2, CRABP2, ROCK1, HMGB1, IDH2, CXADR, ISYNA1, KCNAB1, DHCR24, PLN, TAP1, C1orf21, TMEM14C, PDGFA, ROMO1, RSL24D1, RAB34, CCL27, CD99, SRP14, NSG1, RALY, NME4, COX4I2, PLAC9, TLE4, MT-CO3, GZF1, AOC3, PIM3, RPL22L1, DDIT4, CEBPB, COXFA4, SH3YL1, NR4A1, CAVIN3, TIMM13, NME1, MRPS6, RCAN2, MFGE8, PRXL2A, SLC39A6, HOPX, SPRR1B, WDR1, MRGPRF, ISCU, PFDN5, RPS21, NDUFB8, EID1, PPP1R12A, SRSF3, KIAA0040, MRPL33, IFITM2, IFI27, MEF2C, CLIC4, GFUS, EIF1B, MCRIP1, RPL5, CSRP2, FOS, KLF3, RARRES2, ILK, EPHA2, ARPC2, CHLSN, MAGED2, RPL36, CAMTA1, ARF6, TNFAIP3, LDOC1, POLR2L, ADIRF, GOLGA4, PDLIM3, ZNF750, MSRB3, SOD2, SEPTIN7, KCNA5, DBI, EBPL, SH3BGRL, KLF6, TSC22D3, TMEM79, EBF1, CAPN1, RPL31, GNAS, GUCY1B1, CHD1, LGALS3, ZNF331, THBD, CPE, SLC25A4, CEBPA, UQCRB, OVOL1, KRT5, C1QBP, TPM2, SELENOW, HSPE1, TMEM230, HSPA1A, HLA-B, MGST2, TAF1D, KRT15, RPL24, SERPINI1, S100A10, TXN, NFKBIZ, CALM3, MUSTN1, TMED3, APRT, RAMP1, KRT2, MYL12B, CASQ2, HBEGF, IGFBP7, NAF1, PLP2, FHL5, S100A6, TMEM45A, DYNLT1, NR2F2, MYCBP2, PPP1R15B, DNAJB4, PTP4A3, SLC38A2
Column: 41467_2024_52946_MOESM11_ESM.xlsx-vSMC_markers_rm23-Supplementary_Data_8_Marker_genes_for_vSMC_subclusters; 41467_2024_52946_MOESM11_ESM.xlsx-vSMC_markers_rm23-Unnamed_7

Genes (563): CCDC3, JAG1, RPL4, PDLIM2, FBL, KCNE4, CXCL2, UBB, A2M, WDR74, MT-ND4, ATP5PO, SOCS3, CD99, SERPINF1, SRSF3, COL6A3, IER3, NR4A3, TENT5A, TIMP2, COX7C, GEM, FABP4, TPM1, MAP1LC3B, SAT1, LDHB, HNMT, ATF4, RPL13A, RPS4X, MAP1LC3A, LITAF, CALR, SEPTIN7, STEAP4, DDIT3, ASPH, UQCRB, KLF9, IFITM3, ICAM1, FOSL2, MGP, RPS8, RPL6, POLR2L, FKBP1A, BRD2, NOTCH3, MYADM, DYNLL1, HCFC1R1, TPM4, H2AJ, TUBA1B, CASQ2, CCDC102B, THY1, HLA-C, CREM, ATF3, VMP1, ADISSP, AVPR1A, MT-CO1, MYL6, ISYNA1, PHLDA2, PRDX1, CDC42EP2, TIMP1, EMP3, CDKN1A, ZC3HAV1, EBF1, DNAJB11, DNAJA1, ATP1B2, PSMB3, COL4A2, RPL13, BTG1, NNMT, CYBRD1, CEBPB, ZFP36, FILIP1L, FHL1, UBC, FUS, RPS27A, SPATS2L, NAMPT, ID4, RPSA, GPM6B, SLC25A6, CD9, FAU, MYH11, HES4, AOC3, TSC22D1, WFDC1, LAMA4, NDRG1, TLE5, CTSL, DDIT4, PRKAR2B, LGALSL, LIMA1, PPIB, CYP26B1, SEC61B, COX8A, EIF3J, RPL27A, CFH, MT-CO3, SERPINI1, MGST3, NUCLEOLIN, DNAJB1, RPL10A, RPS16, HAS2, TXN, CAMTA1, MT-CO2, GPBP1, NFKBIA, H2AZ1, PSMA1, SOD3, SERTAD1, RPS24, RPS11, LMO4, FRZB, RPS28, RERG, ATP5ME, ADAMTS1, NR2F2, NDUFB9, ENO1, ING1, SLC38A2, RPS3A, PLN, RERGL, CCL2, SQSTM1, EMP1, PRRX1, STOM, MEF2C, ITIH5, SH3BGRL, SORBS2, ARF4, RASL12, MYH9, CYCS, CCL13, RPL14, CLIC1, PIM3, COXFA4, COL3A1, TSPAN4, YWHAE, TMSB4X, NABP1, SRSF2, MT2A, PFDN5, SMOC2, C1S, PRNP, RPL34, NRARP, NFE2L2, TNC, ITGA1, RSRC2, RPS13, PSMB8, TMBIM6, WSB1, EIF4A1, ARID5B, TBC1D1, SERPINH1, MRPS6, KDELR2, INTS6, IRF1, RPL23, CCL19, LGALS3BP, PPA1, TGFBI, RPL29, RPL11, MAPRE2, VIM, ATP5F1D, RCN1, LURAP1L, H4C3, ARPC2, EPHX1, HSPA1B, SNAI2, DSTN, RPL23A, MOB2, SAR1A, COX6A1, PPP1R10, HSPH1, RPS10, EDNRB, CTDSPL, EEF1A1, PTP4A3, HSP90AB1, TAGLN, EEF1B2, IL6, MYO1B, C1orf21, CD44, COX5B, FBLIM1, TMSB10, TAP1, IL32, HSPE1, NFKBIZ, AEBP1, ARHGAP29, TUBB4B, DCN, CH25H, CRISPLD2, DPYSL2, RPL36A, PLPP3, RTN4, KLF10, COXFA4L2, CITED2, JUNB, TPPP3, RPL15, C12orf57, HSPA1A, HSP90AA1, SOD2, COL18A1, HSPA8, RPL31, UBA2, ANGPTL2, LY6E, PDIA3, FSTL1, SFPQ, ROCK1, SLC2A3, UGCG, AHR, SGCA, SPTBN1, CCL26, RBM4, ARPC1A, BCL3, IFI16, WTAP, COL1A2, CFD, BAZ1A, RPL8, IER2, CD151, NCOA7, GUCY1A2, NDUFS5, EEF1G, COL4A1, RPL39, TMEM230, PDLIM1, CEBPD, HSPA5, CDC42, LGALS3, SCO2, HSPB2, APOE, RPS5, CHN1, SELENOW, CST6, ADAMTS4, COL14A1, SYNPO2, EEF1D, RPS3, RPL9, CYBA, GADD45A, TBX2, C1QTNF2, COX7A2, CAST, TMEM176B, MCL1, PCSK1N, SRSF7, COL1A1, ARHGAP15, NTRK2, SDC2, ANXA2, RPLP1, HNRNPA2B1, TCIM, TMEM50A, MT1X, EPS8, STING1, RBP5, COL6A2, LAP3, DDX21, RPLP2, BGN, RBPMS2, OSTC, CYGB, CHCHD10, MGST2, PRMT9, GLA, NRGN, RBMS1, KCNJ8, S100A13, SH3BGRL3, RPL26, COL6A1, MT-ND1, ANGPT2, TPM2, RPL35A, ZFAND5, POSTN, TPI1, NHERF2, GLUL, HLA-A, RPL27, SOCS1, RPS21, TJP1, EIF1, SELENOM, CRTAP, RPS26, MFGE8, UBE2D3, NFIA, CALD1, CAV2, BTG2, NOLC1, CRTC3, RSRP1, KLHL23, RPL37A, RPS20, FTL, ARL6IP1, MBNL1, FTH1, RPL19, TYMP, LMNA, GYPC, SDCBP, TUBB, MCAM, ASAP1, HLA-E, RPL38, H3-3B, ATP1B3, SYNE2, CCL21, RPS18, CCL8, EGR3, RARRES2, HSP90B1, LAPTM4A, HMGN3, PGF, CST3, RAB1A, CNGA1, CRYAB, CRIP1, HNRNPC, SEPTIN4, RGS16, ZFP36L2, LTBP4, SNRPD2, HLA-B, LBH, RPL18, PSME1, MEF2B, B2M, OAZ1, HSPD1, GNAI1, MAP3K7CL, RPL35, IL6ST, ASAH1, MT-CYB, RPL7A, NTN4, MZT2B, AK1, RPS6, RPL22L1, RPL41, CXCL12, TIMP3, S100A11, GAS6, MTHFD2, RPS15A, FILIP1, UQCRH, GPRC5C, EPB41L2, RAB31, KLF2, SERPING1, RPS25, FAM13C, UTRN, MARCKS, S100A10, MYL9, VAMP5, PSMA3, TFPI, DBNDD2, FGF7, SPARCL1, MUSTN1, COX17, ACTA2, COX14, ID1, NDUFC1, CCND1, RPL30, CCN2, DDX3X, FHL2, IFITM2, RPS14, SLC25A4, RGS5, BZW1, NDUFA13, RASD1, DAB2, SEC61G, CCDC80, PMP22, STAT1, PLPP1, DKK3, GGT5, PSME2, NBL1, ENTPD3, PCOLCE, RPL37, BCAM, RPS19, TAGLN2, OAZ2, PMEPA1, ARHGDIB, TAPBP, HEXIM1, RPL32, MIF, DNAJB4, RCAN2, C1R, RPL5, NET1, RPL3, BORCS7, CTSC, NGFR, RHOB, SERP1, RPS27, LDHA, S100A6, IFITM1, ZFHX3, TOMM7, SPTSSA, RPL7, EIF3H, FXYD6, CD59, RPS29, ADIRF, CKS2, RPS7, RACK1, RPL24, TNFAIP3, NAA38, GPX3, IGFBP4, KDM6B, DDX5, RPS23, RPL21, EIF3L, TNFRSF1A, TMEM176A, CD63, NDUFB7, SMDT1, RPL10, EGR1, ABCC9, NR4A1, RPL22, RHOBTB3, ZEB2, ARHGAP6, MAP3K20
Column: 41467_2024_52946_MOESM12_ESM.xlsx-Pericyte_markers_merge02-Supplementary_Data_9_Marker_genes_for_pericyte_subclusters; 41467_2024_52946_MOESM12_ESM.xlsx-Pericyte_markers_merge02-Unnamed_7

Paper: PMC11464544 (part 2 of 2)
